Paper: PMC6130214
Gene lists read by software from the paper's tables and supplementary files (Rummagene). Names were converted to human gene symbols, whatever the organism studied; row order is not kept.

Column: emm201711a.nxml--Reader_name
Caption: methylations and associated diseases caused by misregulation of histone lysine methylations, as summarized in **Table 1**  Summary of principal writer (methyltransferases), eraser (demethylases) and reader proteins for lysine methylation on histones H3 and H4 and their associated diseasesCHD1BPTFTAF3Sgf29ING4CFP1PHF2/KDM7CSPIN1PHF23PYGO2HP1α/βHP1γUHRF1CBX7EEDBAHD1NSD2DNMT3ALEDGFNBS1Ku70MRG15ZMYND11TP53BP1L3MBTL1ORC1ORCAPdp1
Genes (20): BAHD1, BPTF, CBX7, CHD1, DNMT3A, EED, ING4, L3MBTL1, LRWD1, MORF4L1, NSD2, ORC1, PHF23, PSIP1, PYGO2, SPIN1, TAF3, TP53BP1, UHRF1, ZMYND11
